Paper: PMC10331081
Gene lists read by software from the paper's tables and supplementary files (Rummagene). Names were converted to human gene symbols, whatever the organism studied; row order is not kept.

Column: sj-pdf-1-iji-10.1177_03946320231187783.pdf-1-IL6
Caption: Supplemental Material - Comprehensive analysis of ferroptosis-related hub gene signatures as a potential pathogenesis and therapeutic target for systemic sclerosis: A bioinformatics analysis  Click here for additional data file
Genes (15): BRD4 CHMP5 CISD1 CXCL2 DRD4 FADS2 FTH1 FTL HNF4A IL33 JUN MT1G MUC1 NNMT SCD
